Gene lists read by software from the paper's tables and supplementary files (Rummagene). Names were converted to human gene symbols, whatever the organism studied; row order is not kept.

Genes (1040): ABCA13, ABCA2, ABCA3, ABCA6, ABCA8, ABCB6, ABCC4, ABCC5, ABCD2, ABCG1, ABCG2, ABHD12, ABHD5, ABTB1, ACAP2, ACAT2, ACOD1, ACSL1, ACSM4, ACSS1, ACSS2, ACTN1, ACTRT2, ADAM20, ADAMTSL3, ADAT1, ADCY8, ADD2, ADGRA3, ADGRL4, ADH1C, ADRB2, ADSS1, ADTRP, AFF3, AGPAT2, AGTR1, AGTRAP, AHSG, AIF1, AKR1B1, AKR1C3, ALAD, ALAS1, ALCAM, ALDH3B1, AMIGO2, AMPD3, ANGPT1, ANKMY1, ANKRD22, ANKRD54, AOAH, AOC3, AOPEP, AP1S2, APOC2, APOH, APP, ARFGEF3, ARHGEF11, ARHGEF12, ARHGEF3, ARHGEF37, ARNT2, ARRDC4, ARX, ASB16, ASB4, ASIP, ASPDH, ASPRV1, ASS1, ATG10, ATOH8, ATP1B2, ATP2B1, ATP6V0C, ATP6V1G3, ATP7A, ATP7B, ATR, ATRN, ATRNL1, AVIL, AXL, B3GNT8, B4GALT6, BBS12, BCL2, BCL2A1, BCL2L10, BCL2L11, BEX4, BKGD, BLK, BMP4, BMPR1B, BMX, BPHL, BPIFC, BSPH1, BST1, C11orf24, C18orf63, C19orf12, C1RL, C1orf54, C2orf80, C3, C3orf52, C5AR1, CA1, CA4, CACHD1, CACNB4, CALB2, CALCRL, CALHM4, CALHM6, CALN1, CAMK2D, CAMKK2, CAMP, CAPN6, CAPRIN2, CARD11, CARHSP1, CASKIN2, CATSPER4, CATSPERE, CBX4, CCDC122, CCDC125, CCDC126, CCDC134, CCL1, CCL2, CCM2L, CCNO, CCR5, CCRL2, CCSAP, CD14, CD177, CD180, CD19, CD226, CD2AP, CD300C, CD302, CD38, CD68, CD80, CD81, CD96, CDC50B, CDH1, CDH2, CDHR1, CDHR2, CDK15, CDKN2D, CEACAM1, CEBPD, CEBPE, CELA3A, CEMIP, CES1, CFB, CHI3L1, CHST3, CIB2, CKAP4, CLCA4, CLDN1, CLDN15, CLEC12A, CLEC4A, CLEC7A, CLPS, CLU, CNGA1, CNN3, COLEC12, COXFA4L3, CP, CPD, CPNE5, CPOX, CPQ, CPSF4L, CREBL2, CRY2, CRYBG1, CRYGC, CSF1R, CSF3R, CSN2, CTSB, CTSH, CTSS, CTSV, CTTNBP2NL, CTXN1, CXCL10, CXCR2, CYBA, CYBB, CYP2C8, CYP2C9, CYP39A1, CYP3A7, CYP4A11, CYP4A22, CYP4F22, CYP4F3, CYP4V2, CYP7A1, CYSLTR1, DAB2, DACH1, DAGLB, DCLRE1B, DDAH1, DDIT4L, DDX60, DENND2D, DENND5B, DGAT1, DGAT2, DGKA, DGKG, DHDH, DHRS7, DHX58, DIP2A, DMKN, DMRT1, DMWD, DNAJC5G, DNAJC6, DNMT3L, DOCK1, DOCK7, DPH5, DPP4, DRAM1, DSE, DUS4L, DUSP22, DYTN, EBI3, EHD3, EIF2B1, EIF2S3, EIF5A2, ELANE, ELFN1, ELOVL3, ELOVL7, ENO4, ENPP5, EOMES, EPB41L4A, EPOR, EPPIN-WFDC6, EPS8, EPSTI1, EPX, ERICH3, ERICH6B, ERMAP, ERMP1, ERRFI1, ESRP2, EVI5, EVL, F10, F11R, F13A1, F5, F7, FADS6, FAM168A, FAM20C, FANCB, FAR2, FAS, FBP1, FBXL5, FCGR1A, FCGRT, FCHSD2, FCN1, FCRL6, FEV, FGD4, FGF23, FGFR3, FGR, FHIP1A, FHIP1B, FHL1, FKBP1B, FLT1, FMNL2, FMNL3, FMO5, FN1, FNDC8, FOXR2, FRRS1L, FRY, FSIP2, G0S2, GABRR2, GADD45B, GAL3ST2, GALC, GALM, GALNT10, GALR2, GALR3, GAPT, GART, GATM, GBE1, GBP6, GCA, GCAT, GCHFR, GCLC, GCNT2, GDA, GDF15, GDPD1, GDPD3, GFI1B, GIMAP1, GIMAP6, GJA5, GJB3, GK5, GLIPR1L1, GLRA2, GLRX, GML, GNG11, GNL3, GOLM2, GP6, GPAT3, GPBAR1, GPC1, GPNMB, GPR132, GPR157, GPR160, GPR65, GPR68, GPR84, GPX3, GRHL1, GRK5, GSAP, GSDMC, GSDMD, GSTA5, GTPBP8, GTSF1L, GUCA1A, GUCA2B, H2BC1, H3C10, H3C4, H3C8, H4C3, HBG2, HCAR1, HCK, HECTD2, HEPHL1, HFE, HK3, HLA-A, HLA-DMA, HLA-DMB, HNMT, HOMEZ, HOPX, HORMAD1, HOXA7, HOXB2, HP, HPSE, HPSE2, HSD11B1, HSDL1, HSPA12B, HSPBAP1, ID3, IFI16, IFI44, IFI44L, IFIH1, IFIT1, IFIT1B, IFIT2, IFNA4, IGF2, IGFBP5, IGSF6, IL10, IL10RB, IL13RA1, IL15, IL18, IL1B, IL1R2, IL1RAP, IL1RN, IL22, IL31RA, IL34, IL36G, IL36R, IL6R, IL6ST, IL7R, ILDR1, IMPG1, INPP1, INPP4A, INPP5J, INSL5, INSR, IPCEF1, IPO4, IRAG1, IRF5, IRF7, IRF8, IRX6, ISG15, ITGA1, ITGA2, ITGA3, ITGAE, ITGAM, ITGB2, ITGB5, ITIH5, ITIH6, JCHAIN, KBTBD7, KCNC2, KCND3, KCNK5, KCNN3, KCNT2, KCNV2, KCTD17, KEL, KERA, KIAA0513, KIAA0930, KIF26A, KIR3DL3, KLF10, KLF3, KLF4, KLF5, KLHDC4, KLHL35, KLK3, KRT26, KRT4, KRT71, KRT75, KRT80, KRTAP10-7, KRTAP13-1, KRTAP4-9, KRTCAP3, LALBA, LAMB3, LAPTM4B, LATS2, LBP, LDHB, LDLRAP1, LEAP2, LGALS2, LGI1, LGMN, LHFPL2, LMO1, LONRF3, LPCAT1, LPL, LRG1, LRP1, LRRC1, LRRC25, LRRC27, LRRC75A, LRRK2, LTC4S, LTF, LY6G5B, LY75, LYL1, LYST, LYZ, MAB21L2, MAB21L3, MAEL, MAGEB18, MAGEB5, MAK, MAN1C1, MAP3K3, MAPK13, MARCKSL1, MBL2, MCEMP1, MCUB, ME1, MED31, MEGF9, MERTK, METRN, MFSD2B, MGAM, MGAT5B, MGLL, MGST1, MGST2, MID1, MIXL1, MLF1, MMP19, MMP25, MMP7, MPDZ, MPEG1, MPND, MPO, MPPE1, MPST, MPZ, MRC1, MREG, MRGPRX2, MRGPRX3, MS4A13, MS4A4A, MS4A6A, MS4A7, MSR1, MSRB1, MSRB3, MTUS1, MUC6, MXI1, MYCT1, MYLIP, MYO10, MYO1F, MYO7A, MYOF, N4BP2L1, NAAA, NANP, NCOA1, NDOR1, NECTIN4, NEU1, NEURL1, NF1, NFAM1, NKRF, NLRC4, NLRP6, NMUR2, NOB1, NOC4L, NOD1, NOL11, NOL4L, NOP56, NOP58, NOSTRIN, NOXRED1, NPM1, NQO1, NRP2, NT5DC3, NTN3, NUCLEOLIN, NUDT12, NUMB, NUP35, NUPR1, NXPE2, OAS1, OAS3, OASL, ODAD4, OGFRL1, OLFML2B, OLR1, ONECUT1, OPN1LW, OR10A6, OR10AG1, OR10H1, OR10X1, OR11G2, OR13A1, OR13C8, OR1N2, OR1Q1, OR2A14, OR2AG1, OR2F1, OR2T4, OR2W1, OR2Z1, OR4C11, OR4C46, OR4D1, OR56A3, OR56B1, OR5AP2, OR5B21, OR5D18, OR5K1, OR5L2, OR5M10, OR5T2, OR6C3, OR6C75, OR6N1, OR6P1, OR7C2, OR7G3, OR8K3, OSBPL6, OSTN, P2RX7, P2RY12, P2RY13, P2RY2, P2RY6, P3H4, PABPC4, PACRGL, PADI4, PAG1, PALM, PAPLN, PAPPA, PAPPA2, PAQR9, PARM1, PARP12, PBX2, PCDHB8, PCGF6, PCYOX1, PDE2A, PDE7B, PDE8A, PDGFRB, PEBP1, PELI1, PGK2, PGLYRP1, PGM1, PHF11, PHF19, PI16, PIK3AP1, PIK3C2A, PIK3R5, PLA2G1B, PLD1, PLD4, PLEKHG1, PLEKHM3, PLIN2, PLIN3, PLIN5, PLXNC1, PNMA1, PODNL1, POLG, POU2AF2, PPAN, PPARD, PPARG, PPEF2, PPIH, PPP1R2, PPP1R3B, PRAM1, PRDM12, PRG3, PRKCE, PRKCH, PROM1, PRR5, PRR9, PRSS1, PRSS12, PRSS3, PRSS57, PRTN3, PSAP, PSMA8, PTGER2, PTGR1, PTGS1, PTPN18, PTPN20, PTPN22, PTPN3, PTPRN2, PUDP, PXYLP1, PYCARD, RAB20, RAB32, RAB38, RAB39A, RAB4A, RAB7B, RABGGTB, RACK1, RAPGEF5, RASGEF1B, RASGRP2, RASSF3, RBM19, RBM20, RBP7, RCL1, RCN3, RDH12, REEP1, REEP3, REEP6, RETREG1, RFLNB, RGCC, RHBDL1, RHOU, RIN2, RMI2, RNASE12, RNASE2, RNASE4, RNASEH2C, RND1, RND3, RNF144B, RNF213, RNF26, RNF5, RORC, RPL10, RPL13A, RPL21, RPL27A, RPL3, RPL30, RPL7, RPS13, RPS18, RSAD2, RSPH4A, RTKN2, RTP4, RUBCNL, RYBP, S100A1, S100Z, SAA1, SAMD10, SAMD3, SASH1, SBK3, SCAMP1, SCAMP5, SCARB2, SCD, SCN1B, SCN4A, SCNN1A, SCP2D1, SCPEP1, SDC3, SELENOP, SELL, SEMA4D, SERPINA1, SERPINA11, SERPINB10, SERPINB9, SERTAD3, SFT2D1, SGK1, SGMS2, SGPP1, SH3BP2, SHISA3, SHISAL2B, SHTN1, SIGLEC1, SIGLEC10, SIGLEC9, SIRPA, SIRPB1, SKIL, SLA, SLA2, SLAMF7, SLC10A6, SLC12A9, SLC14A1, SLC16A10, SLC17A7, SLC18A2, SLC18B1, SLC20A1, SLC22A15, SLC22A25, SLC22A4, SLC25A20, SLC25A25, SLC26A3, SLC27A4, SLC28A2, SLC29A3, SLC34A2, SLC35E2B, SLC35F6, SLC35G1, SLC37A2, SLC38A6, SLC38A8, SLC40A1, SLC49A4, SLC4A4, SLC50A1, SLC5A3, SLC6A15, SLC7A11, SLC7A7, SLC9A9, SLCO4C1, SLFN12L, SLFN13, SLFNL1, SMIM24, SMO, SMPDL3A, SNCG, SNURF, SNX10, SNX24, SNX29, SOAT2, SORL1, SORT1, SP110, SP140, SPATA31H1, SPATC1, SPI1, SPINK7, SPINT1, SPINT4, SPMIP4, SPNS2, SPOCK3, SPP1, SPTA1, SQOR, SRGAP2, ST6GALNAC5, ST8SIA6, STAC3, STAP2, STARD8, STAT2, STEAP3, STK26, STK32B, STOM, STON1, STRA8, STX1B, STYXL1, SUN2, SUSD2, SVIP, SYCP1, SYDE2, SYNE1, SYNE2, SYNGR1, TAF1A, TAF1D, TAF4B, TAGAP, TAS2R3, TBC1D2, TBC1D9, TBKBP1, TCAF2, TCF7L2, TCN2, TCP11L2, TEKTL1, TFB2M, TFEC, TGFBI, TGIF2LX, TGM3, THBD, THEMIS2, TICAM2, TIE1, TIFAB, TIGD5, TIMM9, TIMP2, TLR1, TLR3, TLR6, TLR7, TLR8, TM4SF19, TMC7, TMEM102, TMEM106A, TMEM117, TMEM141, TMEM176A, TMEM207, TMEM213, TMEM216, TMEM218, TMEM243, TMEM267, TMEM273, TMEM37, TMEM65, TNFAIP6, TNFRSF14, TNFRSF1A, TNFRSF21, TNFRSF8, TNFRSF9, TNFSF12, TNNI2, TPST1, TRABD2B, TREM2, TRIB1, TRIM36, TRIM58, TRPC7, TRPM6, TRPV5, TSLP, TSPAN13, TSPAN32, TSPAN8, TSSK3, TST, TTC21A, TTC23L, TTC39C, TTC9, TUBA3E, TUBB6, TYR, TYRO3, UBE2L6, UBE3D, UGP2, UGT2B17, UGT2B28, UNC93A, UNC93B1, UNCX, USP18, USP2, USP6NL, UTP25, VAV3, VCAM1, VCAN, VPS26C, VSIR, WASF1, WDR49, XRCC4, ZBP1, ZC3H8, ZDBF2, ZDHHC14, ZDHHC15, ZFPM1, ZIC3, ZNF112, ZNF14, ZNF276, ZNF326, ZNF483, ZNF502, ZNF516, ZNF616, ZNF627, ZNF658, ZNF676, ZNF703, ZNF705A, ZNF711, ZNF726, ZNF821, ZNF879, ZNFX1, ZP3, ZSCAN29, ZSCAN5B
Column: 277_2020_4194_MOESM7_ESM.xlsx-RUNX1_R139G-Unnamed_1
Caption: the RUNX1-R174L and RUNX1-R139G mutant groups compared with the WT RUNX1 group (Suppl. Table **2**)  List of genes used in core analysis by IPA comparing expression profiles of RUNX1 mutant transduced cells normalized to RUNX1 WT transduced cells. (XLSX 114 kb)

Genes (584): ABCA13, ABCA2, ABCA3, ABCB4, ABCC5, ABCD2, ACOD1, ADAM33, ADAMTS3, ADCY8, ADGRA1, ADGRA3, ADGRL4, ADRB2, ADTRP, AFF3, AGTR1, AIF1, AKR1B1, AKR1C3, ALAS1, ALDH3B1, ALOX12, AMIGO2, AMPD3, ANGPT1, ANKRD22, APOC2, APP, ARFGEF3, ARHGAP32, ARHGEF11, ARHGEF3, ARNT2, ARRDC4, ASPDH, ASPRV1, ATP1B1, ATP1B2, ATRN, AVIL, AXL, B4GALT2, BCL2, BCL2A1, BCL3, BEX4, BPIFC, BRME1, C18orf63, C1S, C1orf210, C20orf96, C3orf52, C3orf62, C4orf46, C6orf141, C9orf43, CABP5, CACNA1G, CACNB4, CALB2, CALN1, CAMK2D, CAMSAP2, CARD6, CAV1, CCL22, CCL24, CCL5, CCN1, CCR5, CD14, CD177, CD19, CD226, CD2AP, CD302, CD38, CD80, CD81, CD96, CDH1, CDHR3, CDK2AP1, CEACAM1, CELA3A, CEMIP, CES1, CHRM4, CHST3, CLEC7A, CLU, CMKLR1, CNGA1, CNIH2, CNN3, CNTNAP5, CPNE2, CPNE5, CRHBP, CRY2, CRYGS, CSF1R, CSF3R, CSTA, CTDSP1, CTSS, CTTNBP2NL, CXCL10, CXCL3, CXCR2, CYP39A1, CYP4A22, CYP4V2, CYSLTR1, CYTL1, DAB2, DACH1, DAGLB, DDAH1, DDX60, DENND5B, DEPDC1B, DES, DGAT1, DGAT2, DLGAP2, DMKN, DMRT3, DMRTA2, DMWD, DNAJC5G, DOCK1, DOCK7, DPEP2, DPP4, DRC1, DUS4L, DVL2, EBI3, EDN1, EFCAB9, ELANE, ELFN1, ELOVL7, EOMES, EPPIN-WFDC6, EPX, ERMAP, ERVFRD-1, ESR1, ESRP2, EXOG, F13A1, F7, FABP2, FABP4, FADS6, FAM20C, FANCB, FAR2, FBP1, FBXL5, FCGR1A, FCHSD2, FCN1, FGF3, FGFBP1, FGR, FHIP1B, FKBP1B, FN1, FNDC8, FSIP2, FXYD4, GADD45B, GAL, GAL3ST2, GALC, GALNT10, GATM, GBE1, GBP6, GCA, GCHFR, GCLC, GCNT2, GDA, GEM, GHDC, GIMAP1, GJA1, GJA5, GJB3, GML, GNG11, GP6, GPC1, GPNMB, GPR132, GPR160, GPR68, GPR84, GPX3, GSDMC, GSDMD, GSTA5, GUCA2A, GUCA2B, GZMM, H2BC1, H3C4, HCAR2, HECTD2, HEPHL1, HID1, HLA-DQA1, HNMT, HOXA7, HP, HS6ST3, HSD11B1, HSD17B2, HSDL1, HSPA12B, HTR7, IFI16, IFIT1, IFNLR1, IGFBP5, IGFBP7, IL10, IL12RB2, IL13RA1, IL15, IL18, IL1A, IL1R2, IL2RA, IL36G, IL36R, IL6ST, IL7R, ILDR1, INPP1, INSL5, IP6K3, IPCEF1, IPO4, IRAG1, IRF5, IRF8, ISG15, ITGA2, ITGA3, ITGB5, KBTBD7, KCNK5, KCNMB3, KCTD17, KHDRBS2, KLF4, KLK3, KNG1, KRT222, KRT71, KRTAP3-3, KRTCAP3, LALBA, LAPTM4B, LBP, LDHB, LDLRAP1, LEKR1, LGMN, LHFPL2, LIN28A, LMO1, LONRF3, LPCAT1, LPL, LRG1, LRP1, LRP11, LRP2BP, LTC4S, LTF, LY6G5B, LY75, LYL1, LYPD6B, LYST, LYZ, MACROH2A2, MAGEB5, MAMDC2, MAN1C1, MAPK13, MARVELD2, MBD6, MBL2, MBOAT2, MC5R, MCEMP1, MCM9, MEGF9, MGAM, MGARP, MGST1, MLF1, MMP12, MMP13, MMP25, MPEG1, MPND, MPO, MPPE1, MRC1, MREG, MRGPRX3, MRPS14, MS4A4A, MS4A6A, MS4A7, MSR1, MTUS1, MUC6, MXI1, MYCT1, MYO7A, NANP, NCAM1, NEB, NEUROG2, NF1, NGFR, NLRP6, NOL4L, NR2F2, NRP2, NRXN1, OASL, OLFML2B, OLR1, ONECUT1, OPN1LW, OR10A6, OR10AG1, OR11G2, OR13A1, OR2AG1, OR2B2, OR2M5, OR2W1, OR2Y1, OR2Z1, OR4C11, OR4D1, OR4D10, OR4D2, OR4F15, OR52B4, OR52E4, OR52E8, OR56A3, OR56B1, OR5B21, OR5K1, OR5K2, OR5K4, OR5M9, OR5T2, OR6C1, OR7C2, OR7G3, OR8K3, OTOL1, P2RY6, P3H4, PAPPA, PAQR3, PCOLCE2, PDE11A, PDE7B, PDE8A, PEG10, PFKM, PGLYRP1, PHF11, PHLDA2, PHYH, PI16, PIGZ, PIK3C2A, PIK3R5, PKDREJ, PLA2G1B, PLD1, PLD4, PLIN5, PNMA1, POLG, PPARD, PPEF2, PPP1R3B, PPP2R3A, PPP3R2, PRAM1, PRG3, PRICKLE2, PROCR, PROM1, PRR9, PRRT4, PRSS12, PRSS22, PRSS3, PRSS57, PRTN3, PSAP, PTGR1, PTGS1, PTPRS, PUS7L, PXYLP1, QKI, QTRT2, RAB26, RAB34, RANBP17, RANGRF, RAPGEF5, RASGRP2, RCAN2, RDH12, RDH16, RGCC, RHAG, RHOU, RNASE12, RORC, RPL7, RSL24D1, RSPH4A, RTKN2, RTN2, RUBCNL, RYK, S100A1, S100Z, SCD, SCN1B, SCN4A, SCPEP1, SCRG1, SELL, SERPINB10, SGSH, SHC3, SHTN1, SIGLEC10, SIGLEC9, SIRPB1, SLA2, SLAMF7, SLC12A9, SLC17A3, SLC18A2, SLC22A15, SLC22A25, SLC22A4, SLC25A37, SLC26A3, SLC27A2, SLC28A2, SLC37A2, SLC38A5, SLC40A1, SLC4A7, SLC50A1, SLC6A15, SLC7A11, SLC7A2, SLC7A7, SLC9A9, SLCO2B1, SLCO4C1, SLFN12L, SLIT2, SMPDL3A, SMS, SNX8, SP110, SP140, SPACA9, SPINK4, SPOCK2, SPOCK3, SRGAP2, ST18, ST6GAL1, ST8SIA6, STAT2, STK26, STOM, STON2, STYXL1, SULT2A1, SUSD2, SVIP, SYCP1, SYDE2, SYNE1, SYNGR1, SYNPO2, TAAR1, TAAR5, TAAR8, TAGAP, TAS1R1, TBC1D2, TBC1D24, TFEC, TGFBI, THBD, TIE1, TIFAB, TIGD5, TLE1, TLR1, TLR6, TLR8, TMC7, TMCO2, TMEM102, TMEM106A, TMEM117, TMEM125, TMEM217, TMEM267, TNFRSF8, TNFSF13B, TPST1, TREM2, TREML1, TRPC6, TRPM6, TRPV5, TSLP, TSPAN11, TSPAN13, TSPAN17, TSPAN32, TTC9, TTL, TUFT1, UBAC2, UBLCP1, UGT2B17, UGT2B28, UNC93B1, UNCX, VAV3, VCAM1, VCAN, VSIR, VSTM2B, WASF1, XYLT1, YAE1, ZC3H8, ZDHHC14, ZDHHC15, ZFP57, ZNF112, ZNF14, ZNF253, ZNF276, ZNF326, ZNF676, ZNF773, ZP3, ZSCAN5B
Column: 277_2020_4194_MOESM7_ESM.xlsx-RUNX1_R174L-Unnamed_1

Genes (779): A2M, ABCA4, ABCB1, ABCB6, ABCC1, ACKR1, ACKR2, ACOX1, ADAMTS12, ADCYAP1, ADIPOQ, ADM, ADM2, ADORA2B, ADORA3, AGER, AGO1, AGO2, AGPAT2, AGT, AGTR1, AHR, AIM2, AIMP1, AIRE, AKAP12, AKT1, AKT2, ALCAM, ALDH3A2, ALOX15, AMBP, ANGPT2, ANGPTL4, ANXA1, AP1M1, APC, APOA1, APOE, APP, ARRB1, ASXL2, ATG5, ATG7, ATP2A2, ATP6V0A2, ATRX, AXL, B3GNT2, BACH2, BAX, BCL11A, BCL11B, BCL2, BCL2A1, BCL2L1, BCL2L11, BCL3, BCL6, BID, BMP4, BPIFA1, BRAF, BRD8, BSCL2, BTK, C3, C5, CA4, CACNA1A, CAMP, CARD8, CARD9, CASP8, CAV1, CBFB, CBX5, CBX7, CCL11, CCL2, CCL3, CCL3L3, CCL5, CCL7, CCN1, CCN5, CCR2, CCR5, CD14, CD180, CD2, CD200, CD28, CD36, CD4, CD40, CD40LG, CD44, CD5, CD70, CEBPA, CEBPB, CEBPD, CEBPE, CELA1, CETP, CFB, CFTR, CGA, CGAS, CHRNA1, CHRNA7, CHUK, CIITA, CIP2A, CISH, CLCA2, CLDN4, CLEC10A, CLEC11A, CLEC6A, CLU, CNOT7, CNR2, COL18A1, CORT, CR2, CREB1, CREBBP, CRH, CRP, CRTAM, CSF1, CSF2, CSF3, CSF3R, CSK, CST3, CTNNB1, CTSB, CTSE, CTSG, CTSV, CUX1, CXCL10, CXCL16, CXCL2, CXCL8, CXCR3, CXCR4, CYB5R4, CYBB, CYP26B1, CYP27B1, CYP2E1, CYP2J2, DBI, DBP, DDIT3, DGAT1, DGCR8, DICER1, DNASE2, DNMT1, DOCK8, DPP4, DUSP1, DYSF, EBI3, EDN1, EDNRA, EEF1A2, EGF, EGR1, EGR2, EIF2AK2, EIF4EBP2, EIF4G2, ELANE, ELF2, ELF3, EPHB6, EPO, ERBB3, ERBB4, ERG, ERRFI1, ESR2, ETS1, ETS2, ETV5, EZH2, F2RL1, F7, FA2H, FANCC, FAS, FASLG, FCER1G, FCGR1A, FCGR2A, FEM1A, FES, FFAR3, FGF10, FGF19, FGFR2, FHL2, FLOT2, FLT3, FLT3LG, FOS, FOXA2, FOXA3, FOXC2, FOXO1, FOXO3, FOXO4, FOXP3, FPR2, FRS2, FST, FXYD5, FZD8, FZD9, G6PC3, GAB1, GABPA, GAL, GALNT3, GALNT6, GAPDH, GATA1, GATA2, GATA3, GFI1, GH1, GHRL, GJA1, GLI2, GNA14, GNA15, GNB1, GNB2, GPAM, GPAT3, GPD1, GPR34, GPX1, GRN, GSTZ1, GUCY2D, H3C14, HAVCR2, HDAC11, HDAC3, HEPH, HIF1A, HMGA1, HMGA2, HMGB1, HMOX1, HNF1B, HNF4A, HNRNPA2B1, HOXA1, HOXA9, HOXC8, HRAS, HSD11B1, HSPA5, HSPB1, HSPB6, HTATIP2, HTR4, IARS1, ID1, ID2, ID3, IDH2, IDO1, IFI16, IFI30, IFIH1, IFNA10, IFNA14, IFNA16, IFNA17, IFNA2, IFNA21, IFNA4, IFNA5, IFNA6, IFNA7, IFNA8, IFNAR1, IFNAR2, IFNB1, IFNE, IFNG, IFNGR1, IFNK, IFNL1, IFNL3, IFNL4, IFNLR1, IFNW1, IGF1, IGF1R, IGF2BP3, IGF2R, IKBKB, IKBKE, IKBKG, IKZF2, IL10, IL10RA, IL10RB, IL11, IL12A, IL12B, IL13, IL15, IL17A, IL18, IL1A, IL1B, IL1R1, IL1RN, IL2, IL21, IL22, IL23A, IL23R, IL25, IL27, IL27RA, IL2RB, IL2RG, IL3, IL32, IL33, IL36B, IL36R, IL4, IL4R, IL5, IL6, IL6R, IL6ST, IL7, INAVA, INPP5D, INSIG1, IRAK1, IRAK2, IRAK4, IRF1, IRF2, IRF3, IRF4, IRF5, IRF6, IRF7, IRF8, IRF9, IRS1, ITGA1, ITGA3, ITGB1, ITIH1, ITK, JAK1, JAK2, JUN, KCNE3, KCNK2, KCNK9, KDM1A, KEAP1, KHSRP, KIT, KITLG, KL, KLF1, KLF15, KLF2, KLF3, KLF4, KLF6, KLF8, KLK5, KLK6, KMT2D, KRAS, KRT17, LATS2, LBP, LCN2, LDLR, LECT2, LEF1, LEP, LEPR, LGALS3, LGALS9, LIF, LILRA2, LIMA1, LIPE, LIPG, LNX2, LPL, LRP1, LRP2, LRPAP1, LTB4R, LTBR, LUM, LY86, LYN, LYZ, MAFB, MAFF, MAFG, MAFK, MAML1, MAP3K14, MAP3K7, MAP3K8, MAPK1, MAPK14, MAPK7, MAPK9, MAPKAPK2, MAS1, MAVS, MBD1, MBTD1, MEFV, MEOX2, MERTK, MET, MGAT3, MIA, MMP7, MRC1, MRTFA, MRTFB, MSC, MSI2, MSR1, MST1, MSTN, MTDH, MTOR, MTPN, MYB, MYC, MYCN, MYD88, MZF1, NCOA2, NCOA6, NCOR1, NCOR2, NCSTN, NDST2, NEDD4, NEDD9, NEK7, NF2, NFATC1, NFATC2, NFE2, NFIL3, NFKB1, NFKBIA, NFKBIB, NFKBID, NKX2-1, NKX2-3, NLN, NLRC4, NLRP3, NLRX1, NME3, NOD2, NOG, NOS2, NOTCH1, NOTCH3, NPC1, NPC2, NPM1, NQO1, NR1H2, NR1H3, NR1H4, NR1I2, NR1I3, NR3C1, NR3C2, NR5A2, NRAS, NRIP1, OLR1, ORMDL3, OSCAR, OSM, OSMR, P2RX7, PAF1, PAK1, PAK4, PAPPA, PARP1, PARP2, PARP9, PAX5, PBX1, PBX2, PCYT2, PDCD1, PDK2, PDK4, PELP1, PF4, PHLDA1, PHLPP1, PIGR, PIK3R2, PKNOX1, PLA2G10, PLA2G2D, PLAAT4, PLAU, PLAUR, PLCG2, PLG, PLK2, PLK4, PON1, POR, POU2AF1, POU2F1, POU2F2, POU5F1, PPARA, PPARD, PPARG, PPP2CA, PPP3R1, PPRC1, PRDM1, PRF1, PRKAG3, PRKCA, PRKCD, PRKCE, PRL, PRLR, PRNP, PROC, PROCR, PRTN3, PSEN1, PTAFR, PTEN, PTGER2, PTGER4, PTGS1, PTGS2, PTPN11, PTPN22, PTPN6, PTPRC, QRFP, RAF1, RAG1, RARA, RASSF1, RBP3, RC3H1, REL, RELA, RET, RETNLB, RFX5, RGCC, RGS10, RHO, RIGI, RIPK2, RLIM, RNASE2, RNASEH2B, RNF2, RNF216, RORA, RORC, RPTOR, RUBCN, RUNX1, RUNX1T1, RUNX3, RXRA, RXRB, S100A4, S100A8, S100A9, SAA1, SAMSN1, SASH1, SATB1, SCARB1, SCGB1A1, SELP, SELPLG, SEMA4D, SERPINA4, SFTPA1, SFTPD, SGPL1, SH3KBP1, SHARPIN, SHC1, SIM2, SIRT1, SIX1, SLC11A1, SLC20A2, SLC25A13, SLC9A3, SLU7, SMARCA2, SMARCA4, SMARCB1, SMPD3, SMPX, SNAI1, SNAI2, SNCA, SOAT1, SOCS1, SOCS3, SOCS6, SOD1, SOX18, SOX2, SOX4, SOX5, SOX6, SP1, SP110, SP3, SPARC, SPI1, SPIB, SPP1, SQSTM1, SREBF1, SRF, SS18, SSB, SSPN, SSTR2, STAR, STAT1, STAT2, STAT3, STAT4, STAT5A, STAT5B, STAT6, STING1, STK4, STK40, SULT2B1, SUMO2, SUMO3, SYK, SYVN1, TAB1, TAF4, TAF4B, TBK1, TBP, TBX21, TCF3, TCF4, TCF7, TCL1A, TET2, TFAP2A, TFAP4, TFCP2L1, TFEB, TFEC, TFF3, TFR2, TFRC, TG, TGFB1, TGFBR2, TGIF1, TGM2, THBD, THRA, TICAM1, TIMP4, TIRAP, TLR2, TLR3, TLR4, TLR5, TLR7, TLR9, TMSB4X, TNF, TNFAIP3, TNFRSF13B, TNFRSF1A, TNFRSF1B, TNFRSF4, TNFRSF9, TNFSF10, TNFSF11, TNFSF12, TNFSF13B, TNFSF9, TNK1, TP53, TP73, TRA, TRAF2, TRAF3, TRAF5, TRAF6, TREM1, TREX1, TRIM24, TRIM38, TRPC4AP, TSC22D1, TSC22D3, TWIST1, TXN2, TXNIP, TYROBP, UCP1, USP18, USP4, UTS2R, VAV3, VCAM1, VCAN, VDR, VEGFA, VIP, WAS, WIPF1, WNT3A, WNT5A, WT1, WWTR1, XDH, YAP1, ZBP1, ZBTB16, ZBTB7B, ZC3H12A, ZEB1, ZEB2, ZFP36, ZFPM1, ZNF106, ZSCAN10, ZXDC
Column: 277_2020_4194_MOESM9_ESM.xlsx-RUNX1_R139G-RUNX1_R139_mutant
Caption: detected 768 upstream regulators in the RUNX1-R139G mutant group and 875 regulators in the RUNX1-R17**4**  List of significantly enriched upstream regulators detected by IPA core analysis. (XLSX 166 kb)

Genes (884): A2M, ABCB4, ABCB6, ABCG1, ABI2, ACKR1, ACKR2, ACKR3, ACOX1, ADAM17, ADAM8, ADAM9, ADAMTS12, ADCYAP1, ADIPOQ, ADM2, ADORA2B, ADORA3, AGER, AGPAT2, AGT, AGTR1, AGTR2, AHR, AIP, AIRE, AKAP12, AKT1, ALCAM, ALDH3A2, ALOX15, ALX4, ANG, ANTXR1, ANXA13, APBA2, APC, APOA1, APOE, APP, ARCN1, ARF6, ARHGAP21, ARNT, ASXL1, ASXL2, ATG16L1, ATP2A2, ATP6V0A2, ATRX, BACE2, BACH2, BAG1, BCL11B, BCL2A1, BCL2L1, BCL2L11, BCL3, BCL6, BMAL2, BMP2, BMP6, BMP7, BRAF, BRD4, BRINP1, BSCL2, BSG, BTK, C3, C5, CACNG8, CALHM1, CALR, CAMP, CARD11, CARD9, CASP1, CASP4, CASP8, CAT, CAV1, CAV2, CBFB, CBX5, CBX7, CCL11, CCL13, CCL2, CCL7, CCL8, CCN1, CCN5, CCR2, CCR4, CCR5, CCR6, CD14, CD177, CD180, CD19, CD200, CD36, CD38, CD4, CD40, CD40LG, CD44, CD5, CD59, CD69, CD70, CD79A, CD81, CD83, CD84, CD9, CDC73, CDKN2A, CDKN2B, CEBPA, CEBPB, CEBPD, CEBPE, CELSR3, CFTR, CGAS, CHD4, CHL1, CHRM3, CHRNA1, CHUK, CIITA, CISH, CLEC2A, CLOCK, CLPP, CLPX, CLU, CMTM8, CNOT7, CNTFR, COL18A1, COL3A1, COL5A1, CORT, CP, CR2, CRB2, CREB1, CREBBP, CRH, CRKL, CRP, CSF1, CSF1R, CSF2, CSF3, CSF3R, CSGALNACT1, CSNK2A1, CSNK2A2, CST5, CTCF, CTLA4, CTNNB1, CTSE, CTSG, CTSZ, CUX1, CX3CR1, CXCL10, CXCL12, CXCL16, CXCL2, CXCL3, CXCL8, CXCR1, CXCR2, CXCR3, CXCR4, CYB5R4, CYLD, CYP27B1, CYP2E1, DACT1, DCN, DCTN4, DEPTOR, DGAT1, DGAT2, DICER1, DKK3, DMRT3, DNASE2, DNMT3A, DOCK8, DPP4, DUSP1, DYSF, E2F3, EBI3, ECE1, ECE2, EDN1, EFNB1, EGF, EGFR, EGLN1, EGR1, EGR2, EGR3, ELF2, ELF3, ELF5, ELMO1, EMP2, ENTPD7, EPAS1, EPHA2, EPHB6, ERBB2, ERBB3, ERBB4, ERF, ERFE, ERG, ESR2, ETS1, ETS2, EXOC8, EZH2, F11R, F2, F2R, F2RL1, F3, F8, FABP4, FABP5, FAS, FBXL2, FBXL20, FBXO42, FBXW7, FCER2, FCGR2A, FCGR2B, FDCSP, FFAR3, FGF1, FGF19, FGF2, FGFR2, FLI1, FLT3LG, FOS, FOSL1, FOXA2, FOXC2, FOXO1, FOXO3, FOXO4, FOXQ1, FUT8, FZD8, FZD9, GAB1, GAB2, GABPB1, GALNT3, GALNT6, GATA1, GATA2, GATA3, GATA4, GATA6, GJA1, GLI1, GLI2, GNA15, GNB1, GNB2, GPAT3, GPER1, GPR87, GPX1, GRK5, GRN, GSAP, GSN, H4C2, HAND1, HBEGF, HDAC6, HDLBP, HGF, HGS, HIF1A, HJV, HMGA1, HMGA2, HMGB1, HMOX1, HNRNPA2B1, HOOK3, HOXA1, HOXA10, HOXC8, HRG, HRH3, HSP90AA1, HSPA5, HSPD1, HTR4, HTT, IARS1, ICAM1, ICOS, ID1, ID2, ID3, IDH1, IDO1, IFI16, IFIH1, IFIT1, IFNA10, IFNA14, IFNA16, IFNA2, IFNA21, IFNA4, IFNA5, IFNA6, IFNA7, IFNA8, IFNAR1, IFNB1, IFNE, IFNG, IFNGR1, IFNL1, IFNL3, IFNL4, IFNLR1, IGF1, IGF1R, IGFBP2, IGFBP3, IKBKB, IKBKE, IKBKG, IKZF1, IL10, IL10RA, IL11, IL12A, IL12B, IL12RB2, IL13, IL15, IL15RA, IL17A, IL17C, IL17RA, IL18, IL1A, IL1B, IL1R1, IL1RN, IL2, IL21, IL22, IL23A, IL23R, IL25, IL27, IL27RA, IL32, IL33, IL33R, IL36A, IL36B, IL37, IL4, IL5, IL5RA, IL6, IL6R, IL7, IL7R, INPP5D, INSIG1, INSR, IQSEC1, IRAK1, IRAK3, IRAK4, IRF1, IRF2, IRF3, IRF4, IRF5, IRF6, IRF7, IRF8, IRF9, IRS1, ITGA6, ITGAL, ITGB2, ITK, ITM2C, JAG2, JAGN1, JAK1, JAK3, JUN, JUNB, JUND, KCNE3, KCNK9, KDM6B, KEAP1, KITLG, KLC1, KLF13, KLF2, KLF4, KLK3, KLK5, KLRC3, KMT2A, KRT1, KRT17, LASP1, LBP, LCN2, LDLR, LECT2, LEF1, LEP, LEPR, LGALS1, LGALS3, LGALS3BP, LGALS8, LGALS9, LGR4, LIF, LILRA2, LILRB4, LIPE, LIPG, LITAF, LMNB1, LOXL2, LOXL3, LPL, LTB4R, LTBR, LTF, LY86, LY9, LYN, MAFB, MALT1, MAML1, MAOA, MAP2K1, MAP2K7, MAP3K14, MAP3K7, MAP3K8, MAPK1, MAPK14, MAPK7, MAPK8, MAPK9, MAPKAPK2, MARK2, MAVS, MBD1, MBD2, MCAM, MCOLN2, MED1, MED14, MEDAG, MEN1, MEOX2, MET, METAP2, MGAT3, MIA, MIF, MKI67, MMP12, MMP14, MMP9, MOG, MRC1, MRTFA, MRTFB, MSC, MSR1, MST1, MTF1, MTOR, MUC1, MYB, MYBL2, MYC, MYD88, N4BP2L2, NAPA, NBEAL2, NCF1, NCKAP1, NCOA2, NCOR1, NCOR2, NCSTN, NDRG1, NECAB3, NECTIN3, NEDD9, NEK7, NFATC2, NFATC3, NFE2L2, NFIL3, NFKB1, NFKB2, NFKBIA, NFKBIB, NFKBID, NFKBIZ, NGB, NGF, NKX2-1, NKX2-3, NLRC4, NLRP3, NLRP9, NOD1, NOD2, NODAL, NONO, NOS2, NOSTRIN, NOTCH1, NOTCH2, NOTCH3, NOTCH4, NPAS2, NPC1, NPC2, NPLOC4, NPM1, NQO1, NR1H2, NR1H3, NR1H4, NR1I2, NR1I3, NR3C1, NR3C2, NR4A2, NRAS, NRG1, NTHL1, OGA, OLR1, OSCAR, OSM, OSMR, P2RY1, PAF1, PAK1, PAK3, PARP1, PARP9, PAWR, PCBP2, PDCD1, PDCD6IP, PDE4B, PDK2, PDK4, PDLIM2, PDZK1, PF4, PFN2, PHB2, PHF5A, PHLDA2, PHLPP1, PIBF1, PICALM, PIGR, PKP2, PLAAT4, PLAU, PLG, PLK2, PLK4, PLOD1, POU2AF1, POU5F1, PPARA, PPARD, PPARG, PPP2CA, PPP3CA, PPP3R1, PPT1, PRCP, PRDM1, PRDM8, PRF1, PRKAA1, PRKAA2, PRKAG3, PRKCA, PRKCD, PRKCE, PRKD1, PRKG1, PRL, PRLR, PRMT1, PRNP, PROC, PROCR, PRPF4, PRSS3, PRSS8, PTEN, PTF1A, PTGER2, PTGER4, PTGR2, PTGS2, PTK2B, PTPN11, PTPN22, PTPRC, PTPRE, PTPRJ, QPCT, RAF1, RANBP2, RAP1B, RASSF1, RB1, RBBP9, RBP2, RBPJL, RC3H1, REL, RELA, RETN, RETNLB, RGCC, RGMB, RGN, RGS10, RHO, RIGI, RIPK2, RIPK3, RIT1, RNASE1, RNASE2, RNASEH2B, RNF17, RNF216, RORA, RORC, RPL19, RPSA, RPTOR, RRAD, RRAS2, RUNX1, RUNX1T1, RUNX2, RUNX3, RXRA, RXRB, S100A4, S100A7, S100A8, S100A9, SAA1, SAMSN1, SASH1, SATB1, SCGB3A2, SECISBP2, SELPLG, SEPHS1, SERPINA1, SERPINB2, SERPINE2, SFTPA1, SFTPD, SGPL1, SH3KBP1, SHC3, SIGIRR, SIRT1, SLC11A1, SLC11A2, SLC13A1, SLC39A6, SLC39A8, SLC9A3, SMAD2, SMAD3, SMARCA2, SMARCA4, SMARCB1, SMPD3, SNAI2, SNAI3, SNAPIN, SOCS1, SOD1, SORCS1, SOS1, SOS2, SOX18, SOX4, SP1, SP3, SPHK1, SPHK2, SPI1, SPIB, SPP1, SQSTM1, SRC, SREBF1, SRF, SSTR2, STAT1, STAT2, STAT3, STAT4, STAT5A, STAT5B, STAT6, STING1, STK11, STK24, STMN2, SUMO3, SYK, SYNJ1, SYT11, SYVN1, TAB1, TADA2B, TANK, TBK1, TBL1X, TBL1XR1, TBX21, TBX3, TCF12, TCF3, TCF4, TCIM, TCL1A, TEAD4, TET2, TFAP2A, TFEB, TFEC, TFR2, TFRC, TG, TGFB1, TGFB2, TGFB3, TGFBR1, TGFBR2, TGM2, THBD, THRA, THY1, TICAM1, TIRAP, TLN1, TLR2, TLR3, TLR4, TLR5, TLR7, TLR9, TNF, TNFAIP3, TNFRSF13B, TNFRSF13C, TNFRSF17, TNFRSF1A, TNFRSF1B, TNFRSF4, TNFRSF8, TNFRSF9, TNFSF10, TNFSF11, TNFSF12, TNFSF13B, TNFSF14, TNIP1, TNK1, TNNI3, TONSL, TP73, TPD52, TRA, TRAF2, TRAF3, TRAF3IP2, TRAF6, TREM1, TREM2, TREX1, TRIM24, TRPV4, TSC2, TSC22D3, TSLP, TSPO, TSSK3, TWIST1, TXN, TYROBP, UCN, UFD1, UNC5B, USP18, USP20, USP4, USP50, UTS2R, UXT, VAV3, VCAN, VCP, VDR, VEGFA, VEGFD, VHL, VIP, VIPR1, VPS36, VSIR, WASF3, WBP2, WDR1, WIPF1, WLS, WNT3A, WNT5A, WNT5B, WT1, WWOX, WWTR1, XCL1, XRCC6, ZBTB16, ZBTB7B, ZDHHC21, ZEB1, ZEB2, ZFP36, ZMPSTE24, ZNF106, ZSCAN10
Column: 277_2020_4194_MOESM9_ESM.xlsx-RUNX1_R174L-RUNX1_R174L_mutant

Paper: PMC7481169
